Paper: PMC4467434
Gene lists read by software from the paper's tables and supplementary files (Rummagene). Names were converted to human gene symbols, whatever the organism studied; row order is not kept.

Column: oncotarget-06-6235-s005.xls-SKIL_positive_cancers-Upstream_gene
Caption: found various other genomic alterations in our sequencing cohort (Figure 7, Supplementary Figure 4, **Supplementary Table 5**)
Genes (5): TMPRSS2, SLC45A3, ACP3, MIPEP, MIPOL1

Column: oncotarget-06-6235-s006.xls-Somatic_mutations-NEARBY_GENES
Genes (101): KRAS, ECPAS, DHX36, ACO2, ST14, NKX3-1, PDE4DIP, PHF3, MYO19, BTAF1, ZNF550, GUCY1B1, TMC4, ODC1, HSBP1, R3HDM2, KDM5B, TARDBP, LRP3, MICU1, FAF1, SSRP1, MTR, SEL1L3, FOXA1, CYFIP1, TP53, SHISA2, ELP3, FAM171A1, SMAD4, HDAC5, NDUFA13, RPS6KB2, IQGAP2, SELENBP1, DNMT1, LOX, MGA, SAV1, ETV6, NBN, IRF6, BCL9, WWP2, APC, SLC35H1, DNAJC8, CHD4, PAICS, PARP10, TAF15, ZNF83, HNRNPR, MAP7, ZC4H2, GHR, CSDE1, AKT1, KMT2C, HNRNPDL, CAB39, MYH10, H2BC5, PLEKHS1, KIDINS220, RAB3GAP2, RNF141, HAT1, BDH1, GIGYF2, BHLHA15, MBD6, CTNNB1, PTEN, BAZ2A, CTPS2, OSBPL8, NR1H2, TIRAP, TRPC4AP, SMG7, SARNP, NOTCH2, IL6ST, METTL13, FRA10AC1, ORC2, EIF3I, PPM1K, TMEM63B, RPL8, COX5B, UBE2C, SRP68, ERBB3, MYC, PGGT1B, RBM25, EIF2B4, NKRF
